Paper: PMC2653464
Source: Rummagene, which extracts columns of genes from supplementary tables. Genes are given as human symbols even where the study used another organism, and not in the table's order.

Column: 1752-0509-3-19.nxml--Gene_symbol
Caption: gene expression microarray data from the CD4+ cells from the 73 atopic patients and **1**  Genes included in the hypothetical moduleCCR4CD28CD3DCFLARCTLA4EDG1EEDESR1GATA2GATA3GPR44HIVEP2HSPD1IFNGIL4RIL6IL7IL7RIRF4IRS1ITKLEF1LTALTBMAFMAPK1NFKB1NPPAPP3CAPTCRAPTPRJRUNX3SH2D1ASTAT4TCF12TCF3TNF
Genes (35): MAPK1 TCF3 IRS1 TNF HIVEP2 CFLAR LEF1 TCF12 IFNG MAF HSPD1 PTGDR2 ITK ESR1 PTPRJ GATA3 IL6 CTLA4 IL7 EED CCR4 LTA IL7R NPPA IL4R LTB IRF4 NFKB1 STAT4 GATA2 PTCRA CD3D RUNX3 CD28 SH2D1A
